Paper: PMC6123053
Gene lists read by software from the paper's tables and supplementary files (Rummagene). Names were converted to human gene symbols, whatever the organism studied; row order is not kept.

Column: JDI-9-1196-s002.docx-0-Gene
Caption: ARHGEF11, POU2F1, FGF21, LPIN1, C5L2, HSPA5, TP53INP1, CAMK1D, SPRY2, G6PC2, HNF4A and GLIS3 (Table **S1**)  Table S1 | Reference of 28 selected genes  Click here for additional data file
Genes (20): ADRB3 ARHGEF11 BDNF C5AR2 CAMK1D DUSP9 EXT2 FGF21 G6PC2 GLIS3 HNF4A HSPA5 JAZF1 KCNB1 LPIN1 MFN2 POU2F1 SPRY2 TP53INP1 VPS26A

Column: JDI-9-1196-s004.docx-0-Gene; JDI-9-1196-s005.docx-0-Gene
Caption: six SNPs in GDM patients and controls are presented in Table 2 and Table **S3**  Table S3 | Genotype distribution and gestational diabetes mellitus susceptibility in the recessive and dominant model  Click here for additional data file
Genes (6): KCNB1 LPIN1 MFN2 NLRP3 PAX4 VPS26A
